Source: Rummagene, which extracts columns of genes from supplementary tables. Genes are given as human symbols even where the study used another organism, and not in the table's order.

Genes (14): CCL3, CCL5, CCR5, CD74, CXCL10, CXCL11, CXCL9, CXCR3, FOXO1, FOXP3, HMBS, IFNG, IL10, TGFB1
Column: main.nxml-Table_1-Gene

Paper: PMC12409973
